Paper: PMC9769987
Source: Rummagene, which extracts columns of genes from supplementary tables. Genes are given as human symbols even where the study used another organism, and not in the table's order.

Column: spectrum.01959-22-s0001.pdf-1-F2
Genes (7): ATP5PF, F10, F3, F5, F7, F8, F9
